Gene lists read by software from the paper's tables and supplementary files (Rummagene). Names were converted to human gene symbols, whatever the organism studied; row order is not kept.

Genes (444): DYSF, SMIM24, PATJ, SLAMF7, CGN, BTNL9, MX1, CSRNP1, PLS1, C1orf115, ITGA1, MMP19, AIFM2, CD274, PLEKHA4, MX2, NOTCH3, TNFSF13B, C1QTNF1, MORC4, ADGRB1, WHRN, CEBPB, SLCO4A1, ULBP2, CAV1, ELOVL7, FOSL1, PLSCR1, CLDN23, CFH, CCL4L1, DMTN, IFI44L, PPM1K, ADRA2C, DYRK3, MARK1, BEGAIN, ACOD1, ZNF853, IFIT2, PRKCH, CA12, PI3, SP110, CD48, SOD2, TNFAIP6, SLC30A3, CCL4, EPHA2, CXCL11, SHROOM3, RIGI, SERPINE2, TRIM22, ENO2, ECE1, CXCL3, PARD3, OAS1, ISG15, YAP1, IER3, DTX3, KLK10, ALPK2, ATF3, ABTB2, CADM4, SDC1, CD82, TNFRSF10D, APOL1, GBP5, OAS3, MT2A, RHEBL1, NGFR, MAFA, UCN2, IFI6, KCNQ4, GLIS3, TMCC3, MT1G, IDO1, SLC41A2, S100P, TCF15, NMB, BRSK2, TFAP2C, TGM1, COL5A3, KCNS3, TNFSF10, DIXDC1, KIR2DL4, IFIT5, BCAR1, MSRB3, IFIH1, LGALSL, CCL8, HERC5, MAFF, TCEAL2, IL4I1, HLA-F, CYP27B1, POU4F1, USP18, NT5C3A, PANX2, BACE2, GPR161, VGLL2, CKB, ADM, CDC42EP2, TNFRSF12A, AREG, PDE9A, UBE2L6, CASZ1, SULF2, OSBPL6, RUFY4, SYNE2, AIM2, CCL7, CHIT1, IFIT1, LAMP3, CAV2, PCDH1, BCL2A1, SULT1C2, SPTBN2, IKZF3, CACNA1G, NPFFR2, TLX3, FAM169A, GCH1, ILDR2, ZC2HC1A, TMEM54, ITGB3, EEF1A2, STAT1, TJP1, MAP1B, TFPI2, NBPF4, PTK2, IFI44, PDE4B, DLL3, LOC728743, IL7R, ETV7, SRC, H2AC18, CCNO, AMOTL2, C11orf87, APOL3, ICAM1, ADA, PTGER2, PROX1, HSD17B14, MOXD1, SULT4A1, DOCK6, CTTN, NCR3LG1, ANKRD45, HAMP, TPRA1, CCL20, TNFRSF10A, ARHGAP5, RASGRP1, CIB2, TIFAB, TMEM121, PTGES, SLC35E4, HIVEP2, ETV3L, EID3, PKIG, WFS1, CSF1, GBP1, BIRC3, MDK, BCAS4, DUSP8, KLF5, ANKRD1, OTOF, ARHGEF5, IRF7, SEMA3C, DLC1, CDC42BPA, GNAZ, HOXC6, MPDZ, PTPN3, DDR1, ISG20, DSG2, LIPG, PNMA2, PRLR, CXCL1, LAT, HGD, IFITM1, MT1A, RBPMS2, INHBA, OAS2, CAVIN1, NCF1, NR1H3, RIMS2, CMPK2, NCKAP1, GNG11, GFPT2, INHBB, TAMALIN, RAB3B, SCG5, BAMBI, COL22A1, GJA3, RRAD, EFNB2, SSTR2, TUFT1, CCL3L3, SEMA6B, TM4SF19, CRIP2, TDO2, SPHK1, SLC12A8, CCL1, CAND2, EGR1, SIX2, MAP1A, MRAP2, TRAF1, PLPP2, SV2A, SLC18A1, C1S, MMP12, ORM1, TUBB2B, CD80, PLEKHA1, SERPING1, IL15, MEIS3, IFIT3, KITLG, CXCL8, PTPRU, NCAM1, IL1B, SCN1B, CCL2, IRAK2, CILP2, CLIC5, MT1H, COL7A1, MGLL, RBPMS, FBLIM1, MYEOV, S100A3, MED12L, TSPAN13, C1R, C21orf91, RSAD2, DPF1, GABBR1, CCDC85A, MOCOS, KHDRBS3, P3H2, PACSIN3, TRIM69, NEXN, CCL5, SIX3, SYNPO2, IL1RN, LGALS3BP, GJB2, FAM162B, IFI27, SLC30A4, SLC6A9, C11orf96, SCARA3, SLC25A4, HHIPL1, NECTIN3, EPOP, DPP4, HESX1, GBP4, CD38, SMAD1, IL1R2, H3C4, SGK1, STAP1, ZC3H12A, MME, PLAAT3, SMARCA1, BATF3, BEX1, KLF2, ZDBF2, HOXA7, ITGB8, IFITM3, PAX8, CTSK, RTP4, ARHGEF35, B4GALNT1, BCL3, KCNK15, FAP, TLCD3A, APOBEC3A, TMCC2, MEIOC, UPP1, NKAIN1, CFB, CXCL2, RNF19B, CLU, TBX3, HERC6, CHAC1, PAWR, ELOVL4, NDRG4, EPSTI1, DUSP5, WWTR1, BATF2, S100A2, TLCD4, MET, HELZ2, RND3, CXCL13, RNF157, PAX5, PRTG, RGS13, LAG3, NKX3-1, ORM2, GSTM3, GMPR, CNN3, MAPRE3, STC2, STX11, RAI14, APOBEC3H, MEX3A, CCL3L1, LY6E, PHLDA2, MSX1, CCL4L2, NUPR1, CCL19, LHX1, SCML1, AK4, TRAF5, CEBPE, CCL22, ACTRT3, OASL, BHLHE41, H2AC19, MUC1, IGF2BP1, APOBEC3D, PLXNB1, DUSP1, EPHB2, SAMD9, TAP1, RORB, CCND2, OXCT2, XAF1, CCL3, PARP9, ITPR3, IFI35, CAP2, SLC38A5, EFR3B, HOXB7, HPCA, IGSF1, PRKCE, SDS, MREG, CXCL10, IL23A, KIAA1671, SPRY4, SELL, ULBP1, AZIN2, NTRK3, CACNA1E, CCR7
Column: Table_1.XLSX-Sheet1-Up_regulated_genes_in_HCMV_compared_to_Control
Caption: the 880 differentially expressed genes (DEGs, 500; upregulated, 380; downregulated) compared to control macrophages (**Supplementary Table S1**)  Click here for additional data file

Genes (339): CRPPA, TPP1, CD36, PRMT2IP, SLC22A15, RPL13, UBASH3B, OSGEPL1, CCDC18, ZNF43, PHF10, CLEC2D, SPIN1, GTF2H2C, SEPTIN1, CCDC112, PRKCA, SULT1A1, DPYSL2, FGD3, GGACT, UNC5B, CAPZB, KNTC1, WDFY3, MATN2, DUSP22, GAS2L3, PHETA1, LRIG1, EEF1G, LY75-CD302, RFX8, SLC9A9, ZNF333, SASH3, DOCK11, ZNF618, SPRED1, PTGFRN, PIGZ, RALGAPA2, TPM2, BBLN, RESF1, TET3, SELENON, ANO6, OSBPL7, CYP7B1, CYP20A1, YPEL2, FOXP1, ERLIN2, FLOT2, CEP55, RPGRIP1, CCDC7, ZNF117, PIBF1, SCP2, RPS6KA3, RPS4X, MYOM1, SLC9A7, RCC2, TBC1D5, NIPAL2, ANP32A, EPHB1, IGIP, F8, ERLIN1, TTLL3, SDC3, VASP, RAP1GAP2, RPL11, CD163L1, PIP4P2, DTWD2, LRFN1, RPS23, SERGEF, ZGLP1, EHHADH, DPH6, FXYD2, FAM110A, SLC16A1, PRIMPOL, DAPK1, CNN2, PABPC3, FKBP7, RPL7A, ERMP1, AGO4, FAM120C, RSU1, MGST2, SPRY2, LGI4, LRP1, CALM2, ACTR2, RIMBP3, TLR6, PBLD, TUBA1A, NKG7, USP2, HP1BP3, TMSB4X, SLAMF6, AVIL, SMPD3, SACK1D, ALDH2, TMEM14C, ARRDC1, LIPA, BORA, BCLAF3, SGO1, RPL29, ZNF714, ARHGEF9, ABCA7, HSD17B4, UBE2E3, SPNS2, RPL34, TMEM150A, MELTF, LYST, CPE, MNAT1, ZNF33B, NAPRT, ADD3, ST3GAL3, PTPRG, HAAO, EIF4B, DENND11, NAA20, AKT3, GIMAP6, GAMT, ARHGDIB, DCP2, GAB2, KCNMB1, SLC35E2B, PLXND1, KIF11, CXorf38, PCLAF, MAP10, KRR1, GPRIN3, AKNA, NCK2, NFATC1, GLUD1, ISYNA1, FOXM1, IGSF6, LYRM7, MEGF9, TMX4, PCDH7, FHL1, AMY2B, CTNNBIP1, TSPAN10, RPS11, CD302, CITED2, KIF22, CD37, TAF1, RPL27A, CYTH3, CTDSP2, PER3, ERV3-1, PRPS2, CHP1, TMEM14B, STXBP5, CDKN2C, NCKAP1L, TSPAN14, FNBP1, FAM216A, NCAPH, KIFC1, SHCBP1, COL18A1, BCL11A, HERC1, KCNE3, ABHD14A, DCK, IGFBP7, LRATD2, ULK2, SSBP4, HNRNPA1L2, BACH2, POC5, ZNF254, FANCB, RIMBP3B, MACF1, AGTPBP1, NRROS, KLF7, NUDT1, CDC25C, ZHX3, WDR27, E2F2, RUNX1, CELSR1, TASOR, RNF19A, ECM1, RPL22, SH3BGRL, TRUB1, GPR82, ANKRD35, CDC50A, ZNF33A, RASA4, CAMK1D, VAMP8, ABHD2, NXPE3, ENTPD1, CYSLTR1, DYNLT5, OSBPL5, RIMBP3C, AKR7A2, NAGA, PTMS, CFD, TTYH3, CD53, ZNF516, RASA1, RPS15A, ZNF296, CKM, KLHL36, MAN2B1, APOC1, RCN3, ESYT1, KIF20B, PPFIA2, SDK1, MDM4, RPL13A, NPDC1, DHFR, NEGR1, RASA3, DTNA, TAPT1, MAP3K6, PLCXD1, FCER1G, KNSTRN, FN1, CALM3, IVNS1ABP, H4C3, BLM, SNX5, ARSD, ANAPC15, RPS18, SPACDR, CD300C, GCNT2, ADISSP, RBM3, ANXA1, SLC27A1, MITF, KIDINS220, HELZ, ZNF850, PTMA, HNRNPLL, D2HGDH, MROH6, PCOLCE2, ESPL1, STK39, RPS24, CALM1, AAK1, PRKX, GPR18, UQCC5, GPAA1, FCHSD2, CYB5D2, FAR1, SLC19A1, RPS6KA5, CCNG1, ADARB1, EPHA1, HACD4, FXYD6-FXYD2, HOMER3, RASSF1, MAP2K6, BLTP2, INPP4A, TPX2, IBA57, ZBTB46, RNF43, TBL1XR1, MOSPD3, ZNF91, MBNL1, SETDB2, SMAP2, NOSTRIN, NABP1
Column: Table_1.XLSX-Sheet1-Down_regulated_genes_in_HCMV_compared_to_Control
Caption: the 880 differentially expressed genes (DEGs, 500; upregulated, 380; downregulated) compared to control macrophages (**Supplementary Table S1**)  Click here for additional data file

Genes (448): CLEC4D, RARRES1, VCAN, BCL11A, ANXA1, CKB, PLCL1, PTGFR, RNASE2, MMP1, TRPM1, C1QTNF1, SCG2, PTGDR, ITGA1, HLA-DQA2, IGFBP3, SLC2A5, GSAP, ADGRE3, RAB27B, MGAT4C, HS3ST3B1, NPTX2, SPATA9, CTHRC1, ROBO1, ACOD1, CRIM1, IFNGR1, NEDD4L, RNASE3, CYRIA, LAMP3, RGCC, TNFRSF14, PDE4B, ACSL5, HLA-DRA, FCGBP, KYNU, THBD, TNFSF4, SAMSN1, COL19A1, SSTR2, CLEC4E, ADCY8, MCC, TFPI, NFKBIZ, EFNA5, CD40, FAM151B, GEM, NRCAM, FSD1L, LGALS3, MMP25, BCL2, FMN1, CTSC, NECTIN4, ICOSLG, USP13, TAMALIN, NCCRP1, IGFN1, SULT1C2, TTYH2, SLC5A3, IGF1, C5orf58, SOX5, CACNA2D3, CALD1, SLC4A5, PRKCH, IGFBP4, CCL22, LAD1, CGN, NAV3, MEOX2, MOB3B, ACKR3, TIMP3, TLR8, PTPRK, C1orf21, ADGRE2, P3H2, PSD3, CCR7, MMP2, TNFSF12, SLITRK5, IGSF6, SOD2, KCNN2, DRC10, ORM2, ANKRD20A1, CRISPLD1, C2orf76, CD48, THBS1, ANO9, PLGRKT, CYGB, TNFAIP2, SERINC5, EREG, STAT4, HORMAD1, G0S2, CHST2, CASQ1, MREG, TESC, CFP, TARP, RFX8, PHLDA3, ADAM19, TMEM114, TNFSF15, ADAMTS5, SLAMF1, RSPO1, NR4A3, PTGS2, EVA1A, CCM2L, COL8A1, ALDH2, PLXND1, MCOLN2, SORCS2, PLD4, GPRC5B, SLC1A2, MS4A6A, SIGLEC7, DMD, RASGRF1, LCP2, ITGB8, LGALS2, FAM216B, SMIM30, CYBB, TNNT2, TDRD7, PDGFRA, FCGR2C, LRRC38, C1QB, NIM1K, S100A12, COL4A2, ALOX5AP, SNX20, NAV1, PTGIR, IL31RA, ASPM, LAMP5, IL1B, SLC25A40, DRAM1, CMKLR1, HDAC4, RORB, GRIK2, LURAP1L, CNKSR3, RUNX1T1, CTSG, SCARF1, RIN3, HCK, CCL4, TRIM63, MAP3K5, PLAU, DCANP1, C1QA, BHLHE40, SIGLEC15, RASSF4, FZD4, FRK, ADGRF5, DLL4, RSPO3, NFKB1, CLIC2, ANO3, IRF8, APOBEC3A_B, CCL13, NPAS2, RASSF6, KCTD12, TMEFF1, TNFRSF9, S100A9, XYLT1, NDNF, PID1, CLDN1, AICDA, OSM, PKP1, PI15, LPCAT1, COL4A1, ABCB5, IL13RA1, SORL1, PC, USP12, IL23A, HLA-DMA, PTGER4, ITM2C, PXYLP1, RHCG, SLC7A2, SYNE1, TMEM71, RHOH, ISM1, IDO1, MAMLD1, IGDCC4, CXCL8, PLD1, CXCL2, SYNPO, ST3GAL6, DNASE1L3, IL15RA, AZU1, IRAK2, HMGN3, IER3, EDEM1, ADTRP, FAM110B, CD93, MCTP1, IGFBP5, ZFYVE16, SEMA3C, HMMR, CD1C, EBI3, LAMC2, ORM1, CLEC4A, UPB1, GPR132, PLXNC1, C11orf96, CCL20, IRAK3, CXCL1, NABP1, STK26, HLA-DPB1, PADI2, LAT2, SH3PXD2B, F3, GFPT2, INHBA, GK, TRAF1, DIRAS2, SEMA4A, HECW2, MPND, GJA1, MAPK10, IL12B, SOCS1, PDE4DIP, TLR5, SLC39A8, CCN2, IL1A, EBF1, CCL4L2, LYZ, MAP4K4, DNAI3, PRR11, IGSF8, GPC6, ICAM4, CADM2, PPFIA2, DAPK1, SERPINB9, EYA3, BBOX1, GRAMD1A, DUSP10, ITPR1, GRAMD4, LGR4, RIPK2, GGTA1, CCL3L1, SIAE, RGS3, TNFRSF18, ACE, SPARC, COL15A1, GXYLT2, SLC24A4, COXFA4L3, KCNJ2, BAALC, HPN, PRCD, FCGR2A, SLC1A3, SEMA3A, TIFA, HES2, PTPN1, PMP22, NBN, LY75, SOCS3, CASP5, SNCAIP, HLA-DQA1, CD4, VCAM1, PGA4, TP53INP2, GPC3, DIO2, CHI3L2, PSTPIP2, PXDC1, CD44, AFF2, HP, SHROOM3, CCL3L3, INSM1, LGI2, TXLNB, TNFRSF4, IDO2, GADD45G, P2RY8, SHISA3, CPVL, FAIM, ITGA6, SNAP25, SPIB, CCL4L1, FCAMR, TFAP2A, PIM2, NTN1, PLA2G7, NRP2, TDRD6, VEGFC, SERPINE2, PRXL2B, PDGFRL, ZNF333, CDCA4, STC1, CDON, GASK1B, SMPD2, RUFY3, C1QC, CPM, PLAC8, REL, MMP12, OVCH1, SLC7A11, NFKBIA, DUSP2, MB21D2, MPEG1, MYC, BMAL2, COL13A1, ITGAM, ANOS1, STEAP3, ETV3L, RNF144B, DAPL1, CXCL6, A2M, BID, VSNL1, AQP9, CHCHD6, SFR1, CLEC5A, NTRK3, MMP8, DTX4, GPR85, CNIH3, PDPN, TMSB4X, CD83, CEACAM19, ATP13A3, CD52, CCL19, SIGLEC9, CISH, IL7R, PIGR, EHF, ATP2B1, NCS1, DOCK4, MAP1LC3A, TSPAN10, KCNQ3, PTAFR, ADGRE1, IL32, CXCL14, SIK1, PPARD, ANXA13, PIM1, TWIST1
Column: Table_1.XLSX-Sheet1-Up_regulated_genes_in_M_mass_compared_to_HCMV_M_mass
Caption: the 880 differentially expressed genes (DEGs, 500; upregulated, 380; downregulated) compared to control macrophages (**Supplementary Table S1**)  Click here for additional data file

Genes (235): TLX3, SYNE2, MMP13, CRIP2, FAM241B, PELI3, BEX2, SULT4A1, AIM2, POU4F1, TMEM92, SIX3, EN2, CCNE1, MAP3K9, NFIA, PPP1R1A, SCG5, SELL, CHPF, GNA11, DLX3, BTNL9, SLFN13, WWTR1, RAB11FIP4, RASSF7, GPRC5C, C12orf75, YPEL4, MYADM, FOSB, CHAC1, HOXA4, HDAC11, ATP6V0E2, CADM4, KCNJ4, SEMA3G, NGFR, SV2A, DLX4, PLPP2, LRRC61, BCAS4, TUBA4A, NHLH2, PHGDH, SECTM1, TNFRSF10D, LAG3, DLG3, P3H4, TUBB2A, CLU, S100P, HSPB7, ARHGEF35, CCDC88B, ADGRB1, SPTBN2, SERPING1, CCND2, VMO1, DSP, HDGFL3, HOXC6, FBXO16, MFNG, ECE2, LONRF2, RUFY4, BATF3, SGMS2, PCBP4, TLCD4, ILDR2, ARHGEF25, GPR62, FAM174B, PLAAT4, LMTK3, CCNO, IFI27, FFAR2, SIT1, APOBEC3A, HES6, SLC30A3, MDK, PCDH1, SMIM24, MOXD1, SCHIP1, KLK10, USP44, RNF125, FLNC, TNNI3, FAM162B, HPCAL4, CDR2L, F12, RAC3, TUBB2B, ULBP1, KHDRBS3, ZDHHC23, ASNS, CAMK2N2, PLAAT3, TJP1, ASRGL1, SIX2, S100A3, C1R, CMTM8, GALR2, B4GALT2, MORC4, CDC42BPA, ADGRG1, EFNA3, FAM169A, RBPMS2, EML6, CTTN, DLL3, PAWR, HOXA7, APBB1, DAB2IP, MSX1, MED12L, PLEKHA4, PRKAR1B, BSPRY, TIPE3, BIN1, TMEM198, EPHB2, LIN7B, ZNF593, CSAG3, MAP2, NES, CAVIN1, CEBPE, ADGRG6, PTPRU, BRSK2, TMEM38A, FAHD2B, KCNK5, SLC38A5, MEIS3, TCEAL2, CGREF1, MEIOC, RHBDF1, MPDZ, ETNK2, CCL1, MT1A, MYOT, GATA2, S100A2, CCL17, CC2D1A, ADD2, EGR1, SEPTIN3, ARHGEF5, WFS1, PTPN3, OTOF, STC2, NKX3-1, DBNDD1, CFAP206, MAFA, RNF157, PRSS16, DYSF, FAM184A, SLC12A7, ARHGAP5, HOXC9, TFR2, DLG2, NUPR1, IGSF1, PAX8, EEF1A2, STAC, PIEZO2, ESRP1, GCHFR, RAB3B, TYRO3, HOXB7, HOMER2, PYCR1, RBP7, TMEM121, CREB5, CIB2, MSRB3, LRRC8E, BEGAIN, OSBPL6, KIF17, MYH14, BEX1, ZNF853, MYORG, DOCK6, HOXC10, EPB41L5, RIMKLA, SPINT1, ABCG1, SH2D4A, CCDC102A, BEX5, IGFBPL1, SPSB4, LGALSL, FOXC1, ZC2HC1A, DPF1, GPR82, RCBTB2, CAMSAP3, TSPAN13
Column: Table_1.XLSX-Sheet1-Down_regulated_genes_in_M_mass_compared_to_HCMV_M_mass
Caption: the 880 differentially expressed genes (DEGs, 500; upregulated, 380; downregulated) compared to control macrophages (**Supplementary Table S1**)  Click here for additional data file

Paper: PMC7511582
